Gene lists read by software from the paper's tables and supplementary files (Rummagene). Names were converted to human gene symbols, whatever the organism studied; row order is not kept.

Genes (108): ACOXL ACP7 ACYP2 ADAP1 AGPAT4 AGXT AHCYL2 ANKFN1 ANKZF1 ANO2 AP5M1 ARHGEF4 ATG16L1 ATG4B ATP11A ATP11B ATP2B2 ATP8B3 ATXN2 BPIFC BTBD2 CAMSAP1 CASKIN1 CDK17 CDKN3 CELSR1 CFAP97D2 CHFR CNNM2 COL15A1 CPT1C CRTC3 CTNNA1 DIP2C DLGAP2 DNAJB6 EDRF1 EEF1AKMT4-ECE2 EGLN3 EMC3 EPB41L3 EXOC2 FAM110B FASTK FAT3 FIZ1 GLYATL2 GNA14 GPR20 GSE1 H3C6 HNRNPH1 HTT INF2 IQSEC1 ITPKC LMF1 LMNTD1 MBP MCF2L MED12L MFN2 MICOS10 NCKAP5 NF1 NLRP14 NPRL3 NR4A3 PCSK6 PDE4DIP PDXDC1 POLE POLR2F PPP2R2D PPP2R5C PRSS50 PTPRN2 RAB11FIP3 RAB40C RAPGEF6 RBFOX3 RGS14 RNF213 RPE RPTOR RUFY1 SDHB SEC14L1 SGCD SHC2 SLC26A6 SLC52A2 SMYD3 TAF4 TLE2 TLL1 TMEM182 TNPO2 TNRC18 TNRC6B TRRAP UBAP1 WRAP73 ZFYVE28 ZNF276 ZNF331 ZNF490 ZNF555
Column: Table_4.xlsx-medium_n-3_vs_low_n-3_PUFAs_C-Unnamed_4
Caption: respectively, and CpG islands (N = 146; N = 135; N = 87) ( **Supplementary Tables 4**)  Click here for additional data file

Genes (60): ACYP2 ADARB2 ADPRHL1 ARMH3 ASPHD1 BRF1 CCDC25 CCDC3 CDKN3 CFAP97D2 CHFR CLN8 CPT1C DCDC2C ECSIT EFHC1 FAT3 GABBR2 GABRG3 HIGD1B HPCA HYDIN KIF5A LDLRAD4 MARCHF8 MLF2 MTCL1 NBPF20 NLRP4 NMRK2 OR2L13 PDCD6 PGGHG PLCH2 PLD3 PLEKHG5 PLS1 PMPCA PRKG2 RABL6 RNF166 SAE1 SBNO2 SDHB SIMC1 SMIM20 SMOC2 SMYD4 SND1 SORCS2 SPPL2B SYMPK TMEM182 TPPP TSPAN4 UNK ZC3H18 ZFR2 ZFYVE28 ZNF573
Column: Table_6.xlsx-low_n-3_vs_high_n-3_PUFAs_C-Unnamed_4
Caption: PUFAs N = 59, promoter regions (N = 133; N = 181; N = **6**)  Click here for additional data file

Genes (101): ACOXL ADAMTSL5 AGPAT4 AGXT AKT3 ARHGAP45 ATF7IP2 ATG16L1 ATP11B ATP2B2 ATP8B3 C1orf159 CACNA1B CAMSAP1 CAPN8 CCDC12 CCDC127 CCNT2 CHFR CHID1 CHLSN CLN8 CLSTN1 COL15A1 COL23A1 COL5A1 CTNNA1 DIP2A DLGAP1 DLGAP2 DNAH17 DNAJB6 DSCAML1 EGLN3 ELANE ESYT2 GABBR2 GAK GDF1 GNG7 GPR20 GRK1 GRM6 GSE1 HDAC4 HNRNPM IGHMBP2 IQSEC1 KCNQ1 LMF1 MCF2L MS4A13 NCAPD3 NETO1 NF1 NKD1 NLRP4 NOL9 NOVA2 OR2L13 PCBP3 PCSK2 PDXDC1 PGGHG PRSS50 PXDN PXMP2 RABL6 RAD9A RALA RBFOX3 RBPJ RGS12 RNF166 RNF212B RPUSD2 RUNX1 SCGB2A1 SCOC SERPINB9 SGCD SGSH SHANK3 SHC2 SLC6A13 SLC6A3 SLC9D1 SMOC2 SMYD3 SMYD4 TBC1D22A TECR TNRC6B TRIM65 TSPAN4 UBAP1 VPS53 ZNF276 ZNF490 ZNF83 ZNF865
Column: Table_5.xlsx-medium_n-3_vs_high_n-3_PUFAs_C-Unnamed_4
Caption: Click here for additional data file

Paper: PMC6824245
